Paper: PMC10597653
Source: Rummagene, which extracts columns of genes from supplementary tables. Genes are given as human symbols even where the study used another organism, and not in the table's order.

Column: fcell-11-1268565.nxml--Human_patients
Caption: XRCC4 (Menon and Povirk, 2017; Roch et al., 2021), Nijmegen breakage (NBS), Ataxia-telangiectasia and Rad**3**  Symptomatology and microcephaly mechanistic of NER deficiencyNER factorXPAXPBXPCXPDXPFXPGCSACSB
Genes (6): XPC, ERCC5, ERCC2, XPA, ERCC4, ERCC3
